Paper: PMC10806268 (part 127 of 167)
Source: Rummagene, which extracts columns of genes from supplementary tables. Genes are given as human symbols even where the study used another organism, and not in the table's order.

Column: mmc5.xlsx-h_all_v2022_1_Hs_symbols-Unnamed_586
Genes (309): ABHD8, ABITRAM, ABT1, ACTR8, ADAMTSL5, AIFM1, ALDH1A2, AMIGO2, ANAPC11, AP1S3, APBA1, APOC1, APOE, ART1, ASH2L, ATG101, ATG5, ATP2C1, ATP5MC1, ATP6V0B, ATXN7, AURKA, AXL, B4GALT2, BARHL2, BBS10, BCL7C, BIRC5, BMF, BRCC3, BRSK1, BRSK2, CACNA1G, CAPRIN2, CARTPT, CCDC88A, CCL3, CCL5, CCN1, CCNT2, CD79A, CDC42EP4, CDC6, CDC73, CDKL5, CFAP47, CLCN5, CLEC12B, CLOCK, CNOT11, CRB2, CRLS1, CYB5R1, DCAF1, DCLRE1A, DDO, DIRAS2, DNM3, EIF2AK4, EIF6, ELOC, ELOVL6, ENPP2, ENPP3, FKBP10, FOXR1, G6PC2, GALR2, GATB, GBX1, GCFC2, GCLC, GCSH, GGTLC2, GLMN, GPR37, GPX1, GRINA, GRM2, GTF2A2, HAGH, HCLS1, HDAC1, HESX1, HEYL, HFE, HGS, HIC1, HIP1, HIP1R, HIVEP2, HLA-DQB2, HLA-F, HM13, HMGB2, HMGCR, HMGCS2, HNF4A, HNRNPA1, HNRNPK, HOPX, HOXA3, HSD17B2, HSF1, HSP90AB1, HTR3B, HTR4, HYAL2, IFI16, IFI35, IFNA5, IFT81, IHH, IL10, IL11, IL17RA, IL21, IL27RA, IL36G, IL6ST, ILK, INCENP, INPP5K, ITGB1BP1, ITGB3, JAKMIP3, KCNAB2, KCNE1, KCNIP1, KCNIP3, KHSRP, KNL1, KRAS, LCK, LETM1, LGALS7B, LHFPL4, LHX1, LOXL2, LRP5, LYZL6, MAGED1, MAGT1, MAP4K4, MAPK9, MBIP, MCOLN1, MDK, MED1, MED21, MED28, MEFV, MEIS1, MEOX1, MEPCE, MEX3D, MICAL1, MLH3, MMP11, MRPL41, MRPS25, MSX1, MT-CO1, MT-CYB, MTIF2, MTRR, MYEF2, MYL3, MYO15A, MYO1C, MYO9A, NCF2, NCK1, NDN, NECTIN1, NENF, NF1, NGFR, NLRP10, NOD2, NOX4, NRP1, NRP2, NUMB, ODF2, OGG1, OR11H2, OR4C45, OR4N4, ORMDL1, OXTR, PAPOLG, PARN, PARVA, PBX3, PCDHGA1, PDGFB, PELI1, PHIP, PIK3C3, PIP, PKD1, PLA2G5, PLA2G7, PLXNA1, PNPLA8, PPIP5K1, PPP3R1, PRKACA, PRKCG, PRM2, PRMT1, PROX1, PSEN1, PSMA2, PSMC3IP, PTEN, PTK6, PTPN2, PUM1, QTRT2, RAB15, RAB6A, RABEP2, RAD23A, RARA, RBMS3, RNASE4, RNF126, ROR2, RPL5, RPS12, RPS6, RPS9, S100A12, S100G, SDC4, SDCBP, SERPINB10, SFN, SGIP1, SHB, SHISA6, SIPA1, SIRPG, SIX3, SLC12A2, SLC17A7, SLC25A2, SLC26A5, SLC5A7, SLC8A1, SLC9A2, SMAD5, SMARCA2, SMPD3, SNAP25, SOD1, SPAG9, SPTBN1, STAT1, STIM2, STK31, STRN3, SUMO1, SYNDIG1, SYT13, SYT17, TADA2B, TAF5L, TAF6, TAS2R30, TBC1D4, TBL3, TBX19, TCF21, TCF7L2, TDRD1, TDRD12, TET2, TEX14, TF, TGFB3, TGFBR2, TIMM21, TJP1, TMEM33, TMEM63B, TOP1, TPCN1, TRAM2, TRARG1, TRIB3, TRIO, TRIP11, TYROBP, UBA6, UBE2G2, USP47, UTS2R, VPS25, WDR73, WNT1, WNT4, XRCC3, XRCC5, ZDHHC18, ZNF740, ZNF879

Column: mmc5.xlsx-h_all_v2022_1_Hs_symbols-Unnamed_587
Genes (309): ABHD17C, ABHD4, ACADVL, ACVR1B, ADAM12, AKT1S1, ALKBH1, ANAPC2, APOA1, APOE, APP, APPL2, AQP1, AQR, ART3, ASIC1, ATCAY, ATM, ATP1B2, ATP23, ATP5MGL, ATP6V0B, ATP6V0E2, ATRN, AVP, B3GALT4, BAK1, BCL7B, BICD2, BID, BIRC3, BRCA1, BTG1, C8A, CAB39, CAMK2N2, CARD18, CARD19, CARMIL1, CBL, CCDC88B, CCL11, CCL3L1, CCL5, CD38, CDC20, CDON, CDYL, CEACAM1, CEP19, CEP97, CER1, CERS4, CHRNA10, COPS7A, CYP26B1, CYP3A43, CYP4F11, DBNL, DCAF1, DCLK1, DCTPP1, DDB2, DDX23, DDX60, DIRAS3, DPY19L4, EDEM1, EHD3, EIF2AK1, FAT4, FBXW8, FOXA2, GBX2, GCNT2, GJB7, GK, GPD1, GPR15, GPRC5B, GRAMD2B, GRB2, GRHL2, GRK4, GRM3, GTF2F1, GYS2, HADHA, HCRT, HDAC2, HDAC9, HGF, HIP1R, HIVEP1, HK2, HLA-DRA, HLA-G, HLTF, HMOX1, HNRNPA2B1, HNRNPL, HOXA5, HPCA, HSD17B4, HSPB1, HTR5A, IDE, IFI27, IFIH1, IFNA1, IFNA16, IFNA2, IFT122, IFT20, IGF1R, IL12A, IL17RD, IL19, IL1A, INCENP, INS, ITGB5, ITGB6, IWS1, KCNH1, KCNIP2, KCNJ9, KCNK15, KCNK17, KIF21A, KLHL10, KRT1, KY, LCN2, LDLRAD4, LEF1, LEFTY2, LGALS1, LGALS9C, LGMN, LIMS1, LMNA, LRRC47, LRRC8A, LRRC8C, MAPK10, MDM2, MECP2, MED1, MEIS2, MELTF, MEOX2, MMP12, MRPL40, MSX2, MT-CO2, MT-ND4, MTDH, MUL1, MYCN, MYL4, MYO1G, MYO5B, MYO6, NCF4, NDEL1, NDUFAF4, NFIA, NLRP14, NR2F2, NR4A2, NRP1, NRP2, NSDHL, NUCLEOLIN, NUP107, NUP155, ONECUT2, OPA1, OR2T2, OR51B4, OR5H14, ORMDL3, P2RX3, PAK1, PAK2, PARD6B, PAWR, PCDHB15, PDGFRB, PDHA1, PER2, PEX7, PFKM, PIK3CA, PITPNM2, PKD2, PKHD1, PLAT, PLEK, PLXNA2, PPCS, PPIA, PPP1R12A, PPP2R5C, PPP3R2, PRC1, PRKACA, PRKCD, PRKRA, PRLR, PRPS1, PSMA5, PSMA8, PSMD13, PTAFR, PTK7, PTPN6, RAB11FIP4, RAB14, RAB27B, RAD23B, RARB, RB1, RBMX, RCOR2, RELN, RGS6, RHOC, RNASE6, RNF14, ROBO1, ROCK2, RPL11, RPS13, SDCBP, SEMA6D, SERPINI1, SGSM2, SHANK3, SHH, SHISA2, SIM2, SIX4, SKI, SLAMF1, SLC10A7, SLC12A3, SLC30A6, SLC38A1, SLC38A2, SLC38A5, SLC4A11, SLC9A3, SMAD6, SMO, SNCB, SND1, SNRNP35, SNX14, SORD, SPINK4, SSH3, STAT3, STK11, STXBP6, STYX, SUCNR1, SYT17, TAF7, TAS2R31, TBX18, TFCP2, TFR2, THBD, THEMIS2, TLR3, TMSB15B, TPCN1, TPRN, TRA2A, TRIM24, TRIM37, TRIO, TRPC5, TTLL7, TUBA3C, TUBA3E, UBE2H, UCN, USP17L2, USP3, USP6NL, UTS2R, VPS11, VWC2L, WBP1L, WDR11, WNT5A, YTHDC1, YWHAB, ZBTB48, ZC3HC1, ZCWPW1, ZMIZ1, ZNF391, ZNF529, ZNF622, ZP4

Column: mmc5.xlsx-h_all_v2022_1_Hs_symbols-Unnamed_588
Genes (315): ABHD6, ACADL, ACSS3, ACTG1, ADAMDEC1, AGGF1, AMBRA1, AMIGO3, ANK2, ANXA6, ARHGAP45, ARK2C, ARL8B, ATOH1, ATP5F1A, ATP6V1A, ATP6V1G2, ATP8A2, B3GALNT1, B4GALNT3, BAD, BBC3, BLMH, BMI1, BMP2, BMP7, BRCA2, BST2, C14orf39, C8B, CANX, CASP10, CC2D1A, CCKBR, CCL19, CCL2, CCL21, CCL4, CD244, CD38, CD6, CD86, CDK5R1, CENATAC, CEP72, CLDN25, CLXN, CNOT6, CNTNAP4, CRPPA, CSRP3, CXCL12, CYP26B1, CYP4F22, DCAF6, DEDD, DLGAP2, DNAJA1, DOCK7, DUSP21, EEF1E1, EEF2K, EFCAB7, EIF2AK1, EIF3E, ELL, EPHB1, EXOSC1, FERMT1, FFAR2, FXR2, GADD45B, GCNT4, GFI1, GGPS1, GHRL, GON4L, GPER1, GPI, GPR15, GPR17, GPR37L1, GRAMD1C, GRIN2B, GRM4, GTF2F2, HADHB, HAP1, HCAR2, HCFC2, HCN1, HCN2, HCRTR1, HDAC4, HDAC9, HELB, HELLS, HFE, HLA-DRB1, HMGB1, HMOX2, HNF4A, HNRNPC, HNRNPU, HOXC10, HPS1, HTR2A, HTR6, IARS1, IDS, IFNA2, IFNB1, IGF1R, IL12B, IL1B, IL20, IMPG1, INHA, IRGC, ITGB6, ITPR1, IVL, JAM2, JMJD4, KCMF1, KCNIP1, KCNJ10, KIF14, KIF16B, KIRREL3, KLC2, LATS1, LATS2, LEP, LGALS2, LHX6, LMNB1, LMO1, LPL, LRRC8D, MACROH2A1, MAGT1, MAN1A2, MAP2K6, MCL1, MCU, MDFIC, MDM2, MDM4, MED20, MEF2A, MET, METTL13, METTL3, MGAT5, MIF, MKNK2, MMP13, MNX1, MRPL38, MT-CO3, MT-ND5, MT3, MTA1, MTBP, MTSS1, MUC1, MYD88, MYL5, MYO6, MYOC, NAB2, NCK1, NCK2, NCOA5, NCOR1, NDUFS4, NFATC4, NKIRAS2, NKX6-1, NOP14, NPLOC4, NR3C1, NR4A1, NRG1, NRP1, NSUN5, ONECUT2, OR13A1, OR13C9, OR2T5, OR51B2, OR5H15, P2RX7, PANK1, PBX1, PCDH8, PCDHB14, PCSK7, PDGFRA, PEX13, PF4, PIGT, PIK3CB, PIP5K1C, PIWIL3, PKIA, PLA2G1B, PLAU, PLAUR, PLXNB1, POF1B, POMK, POU1F1, PPP1CC, PRKCA, PRKD1, PRM1, PRPS2, PTPN11, PTPRN, RAB5C, RABGAP1L, RAD51, RADX, RANGRF, RAP2C, RARG, RARRES2, RBPJ, RBX1, RETN, RIMS2, RNASEH2B, RNF5, ROBO2, ROCK1, RPL37, RPRM, RPS14, RTN4, SECISBP2L, SELL, SEMA6A, SERPINB13, SERPINF2, SETD1A, SETD1B, SHISA6, SKI, SLC11A1, SLC12A4, SLC17A6, SLC26A5, SLC2A8, SLC35H1, SLC9A4, SLC9A5, SLIT2, SMAD7, SMARCA4, SNCA, SNCG, SNTB2, SOCS2, SORBS2, SPATA6L, SPG7, SPHK2, STAT5A, STING1, STOM, STPG1, STXBP1, TAF9, TDG, TFRC, TGFB1I1, TGFBR1, THBS1, THRB, TIPE2, TMED5, TNRC6A, TRIM46, TRPM4, TRPV6, TTK, TTPA, TUBGCP6, UBA5, UBE2I, UBE2N, UBE2W, UNC119, UQCC3, USP26, USP8, UTRN, VAMP4, VNN2, VPS18, VWC2, WNT7A, WRAP73, XPOT, YWHAH, ZBBX, ZC3H12D, ZCCHC17, ZFP57, ZNF287, ZNF35, ZNF404, ZNF740

Column: mmc5.xlsx-h_all_v2022_1_Hs_symbols-Unnamed_589
Genes (314): AARS2, ABCB4, AJM1, AKIRIN2, ALDH1A2, ANK3, ANO5, ANXA1, AP3D1, APBA1, ART4, ASAH2, ASAP3, ASIC4, ASPN, ATAD3A, B3GALT2, BAG4, BAG5, BCAR1, BCR, BECN1, BMX, BRCA1, BSG, C1orf115, C8G, CA4, CAND1, CAPN2, CCL21, CCL24, CCL5, CCNB2, CD14, CD79B, CDC25B, CDK19, CDK5R1, CDK5R2, CEACAM6, CERS2, CFAP263, CHAMP1, CHD1L, CHMP3, CHMP6, CIDEB, CYP26B1, DACT1, DIXDC1, DLGAP1, DNAJC15, DNAJC30, DOCK7, DST, EHD3, EIF4A3, ELMO2, ERCC6L, ESR2, EVPLL, EXOSC3, F2RL3, FAM111A, FBXW7, FOXA1, FRMD4A, FUZ, FXR1, GEMIN6, GFPT1, GGTLC1, GK2, GPIHBP1, GPR17, GPRC5C, GPX1, GRAMD1A, GRB7, GRM5, GRN, GSN, GTF2H1, H2AC6, HADH, HDAC3, HDAC4, HDGFL2, HIP1, HLA-DRB3, HLA-F, HLF, HMGB2, HNRNPD, HNRNPM, HOXA9, HOXD13, HPCA, HRAS, HSPA1A, HSPG2, HTR2B, HTR7, HTT, HYCC1, IARS2, IDUA, IFNA4, IFT80, IGF2, IHH, IL13, IL1RAP, IL36G, INHA, INHBA, IQSEC1, IRF2BPL, IRGM, ISG20, IST1, ITGB8, ITPR3, ITSN2, KCNH1, KCNK1, KCNQ4, KDR, KIF18B, KIF26B, KIF7, KRT79, L3MBTL4, LATS1, LGALS3, LGALS9, LHPP, LRP2, MAP2K7, MCPH1, MCTP1, MECP2, MED31, MEF2C, MEOX1, MGMT, MILR1, MIP, MITF, MLEC, MMP14, MR1, MRPL36, MSX2, MT-CYB, MTHFD2L, MTM1, MTNR1B, MUC19, MYL7, MYLK4, MYO1A, MYOCD, NAA60, NBN, NCKAP1L, NCOR2, NDRG4, NDUFA1, NEFL, NEUROD1, NF1, NFE2L2, NOC4L, NODAL, NOS1AP, NR0B2, NR2E1, NTNG2, NUPR1, OR13D1, OR14I1, OR4C5, OR5K3, ORMDL3, OSBP, OVGP1, P2RX6, P2RY1, PAK2, PARP6, PCDH18, PCDHB13, PCYT1B, PDGFRL, PDHA2, PECAM1, PFAS, PGF, PIK3CD, PIK3R1, PJVK, PLAUR, PLCG2, PLD1, PLK1, PLN, PLXNB3, PMEPA1, PNPT1, POLR1C, POLR3B, PRAMEF4, PRKAA1, PRKAR1A, PRKCB, PRM2, PRPSAP1, PSMB1, PTCH1, PTGER4, PTPRB, PTPRC, PTPRN2, PYCR3, RAB33A, RAC2, RAG1, RARRES2, RASL11B, RB1, RBMX, RD3, REC8, RGS7, RGS9BP, RHOA, RNASEH2B, ROCK1, ROCK2, RPL5, RPS15, RPS6KA1, RPTOR, RTN4RL2, RYR1, SCARB1, SCHIP1, SELP, SEMA4C, SERPINC1, SERPINI2, SERTAD3, SH2B1, SIRT6, SLC11A1, SLC13A1, SLC16A2, SLC25A4, SLC35B3, SLC41A2, SLCO3A1, SLIT2, SMAD9, SMC1B, SMURF1, SNCG, SNRK, SPAST, SPHK2, SRD5A3, SRPK3, ST6GAL1, STAT5B, STOML2, SVEP1, SYK, SYT7, TAF10, TAS2R38, TESK1, TET2, TGFBR1, TGFBR2, TGM1, THY1, TIA1, TMEM8B, TPGS1, TRIB3, TRIM37, TRIP13, TRPC7, TRPV6, TTN, TWIST1, TYRO3, UBE2C, UBE2L3, USP8, VDAC1, VNN1, VPS35, WDPCP, WDR70, WNT7B, ZC3H12B, ZFHX2, ZFP36L1, ZGPAT, ZNF207, ZNF638, ZNF81

Column: mmc5.xlsx-h_all_v2022_1_Hs_symbols-Unnamed_590
Genes (305): ABCB1, ABCB5, ACD, ACE2, ACOT1, ACTN4, ACVR2A, ACVRL1, ADAMTS1, AGFG1, AGRN, AIFM1, ALAD, ANXA6, ANXA9, AP3B1, APAF1, APC, APLN, APOA1, APOBEC1, APP, AQP4, ARAF, ARHGAP25, ARHGAP35, ARHGEF37, ARL13A, ASAH1, ASIC4, ATF4, ATP1A3, ATP6V0A1, ATP6V1B1, ATP8B1, AVPR1A, AXIN1, B3GALT1, BAG3, BCCIP, BID, BLOC1S4, BMPR1B, BRCA1, C1QBP, C9, CARD11, CARNS1, CCL19, CCL7, CCN1, CD40, CD5L, CD81, CDK5RAP1, CEP41, CFAP74, CHD1L, CLDN5, CLOCK, CLSPN, COPS8, COXFA4, CTDP1, CUL7, CX3CL1, CYSLTR2, DAZAP2, DCDC1, DCP1A, DEFB135, DERL2, DLG5, DOCK4, EDEM2, EFCC1, EFHC2, EFL1, EIF3K, EIF5A2, EPPIN, EXOSC3, FAM20C, FAM50A, FANCL, FATE1, FNTB, FOXA2, FOXJ2, GADD45B, GAL3ST4, GBA2, GDF2, GGT1, GIT1, GOLPH3, GPR18, GPX1, GRB7, GRM6, GTF2I, H2AZ1, H2BC4, HAMP, HARS1, HDAC8, HFE, HK2, HLA-DRB4, HLX, HMGA1, HMGB1, HNRNPF, HOXA10, HPCA, HRAS, HSPA1B, HUS1, IAPP, IFNA5, IFNB1, IFNG, IFNL1, IFT52, IKBKB, IL15, IL1RN, INAVA, INHBB, INPP5A, ITPR2, JAK2, KAT2A, KCNH5, KCNK2, KIF23, KIF2A, KIF5B, KL, KLRC4, KRT17, LACRT, LAPTM5, LATS1, LGALS4, LMNA, LOXL2, LRP12, LRP3, LRRC8A, MAF, MARCO, MBOAT1, MCPH1, MECP2, MEF2A, MEIS1, MEOX2, METTL3, MILR1, MLH1, MMP15, MRPL34, MRPS16, MRPS28, MSI1, MT-ND4, MT3, MYBL1, MYO1C, MYO1G, MYOD1, NCAPG2, NCCRP1, NCF1, NCF4, NCKAP1L, NDUFA2, NEURL1, NEUROD2, NFIB, NGF, NOS3, OGDH, OR5K2, OR5K4, P2RX7, P2RY12, P4HB, PARVA, PCDHB12, PDGFRB, PDHB, PGAP4, PGK1, PHC2, PIGL, PIK3CG, PIN1, PJA1, PKHD1, PLCG1, PLCG2, PLK1, PLSCR3, PMAIP1, PML, POU3F1, PPM1A, PPP1R9B, PPP2CA, PRAMEF5, PRKAA1, PRKAA2, PRKCZ, PRKN, PRNP, PROX2, PRPSAP2, PSMB7, PTGDS, PTGS2, PTPN11, PTPRC, PTPRJ, PYCARD, RAB5A, RAN, RAP1A, RB1, RB1CC1, RBM22, RHBDF2, RHOC, RIPK1, RNF121, RNF40, ROM1, RPL11, RPS15A, RPS27L, RPS6KA3, RYR2, SEMA3B, SEMA7A, SERP1, SERTAD1, SGPL1, SLC12A1, SLC14A1, SLC1A1, SLC30A10, SLITRK2, SMAD3, SMC1B, SNX6, SPAST, SPN, SPSB4, STAT6, STOML2, SUPV3L1, SYCE1, SYNDIG1, SYT17, TAF1, TAF11, TANC1, TBC1D14, TBX10, TCF12, TDP2, TENT5C, TFRC, TGFBR2, TGFBR3, TGM3, TIMELESS, TLR4, TMEM167B, TNFSF15, TNFSF4, TPCN1, TRABD2B, TRIM21, TRIM62, TRIP4, TRPM1, TRPM4, TTBK1, TUBB4B, TXNDC15, UBE2N, UBE2S, UBE3A, UBQLN1, UCHL5, VIP, WDR48, WNT3A, XBP1, ZDHHC22, ZFP36L2, ZNF592, ZNF703

Column: mmc5.xlsx-h_all_v2022_1_Hs_symbols-Unnamed_591
Genes (313): ACOT6, ACSS1, ACTN3, ACTR8, ADISSP, AFAP1L2, AFDN, AMBRA1, ANK3, ANKRD13A, ANPEP, ANXA7, APBA2, APC, APOD, ARHGEF7, ARMC5, ASAH2, ASCL1, ATP13A1, ATP13A4, ATP6V0A1, ATP6V1B2, AURKA, AVP, AXIN2, BAG4, BCL10, BCOR, BEST1, BRCA2, BRF1, BTNL2, CALM1, CAPN13, CCDC178, CCDC88A, CCL21, CCL8, CD3E, CD44, CD47, CDC42, CDCA8, CDK1, CDK11A, CDK5RAP2, CENPP, CERS6, CFAP20, CHFR, CHRNA9, COA3, CPSF3, CTNNBIP1, CUL3, CX3CL1, CYP4F12, DEFB136, DIP2B, DIXDC1, DRC11, E2F8, ELAPOR1, EPM2AIP1, EXOSC1, FBXL8, FIGNL1, FMN1, FNBP1, FOXA3, FZD5, GBP7, GPR137B, GPR18, GRB10, GRB2, GREM1, GRID2IP, GRM7, GTF2A2, HADHA, HAND1, HCCS, HDAC4, HES1, HFE, HGF, HGS, HLA-DQB1, HLA-DRB5, HMGB1, HMGCR, HMX1, HNRNPH1, HOXA11, HPGD, HSBP1, HSPA5, HTATSF1, HTR2A, IFI27, IFITM5, IFNA6, IFNE, IL16, IL1A, IL2, INHBC, INSR, JAK1, KCNH7, KCNJ2, KCNK3, KEAP1, KIF5A, KLHL17, KLRC1, LGALS13, LGALS8, LHX4, LMNB2, LPCAT1, LPIN2, LRP5, MAP3K3, MAPK1, MARF1, MAVS, MAX, MBTPS1, MDFIC, MED7, MEF2C, MEN1, METTL3, MFSD2A, MITF, MMP16, MRPL32, MRPS18C, MSL1, MT-ND5, MTNR1B, MYADM, MYBL2, MYH10, MYO5A, MYPN, NCBP1, NCK1, NCOR2, NDUFA3, NEDD4, NEDD9, NEUROG1, NFE2L2, NGFR, NHERF1, NIT2, NKX3-1, NKX3-2, NLRX1, NMUR2, NOTCH1, NOX3, NR6A1, NRBP2, OMG, ONECUT1, OR2A42, OR52N1, OR6C65, OR9A4, PACSIN1, PAFAH1B1, PAIP2B, PANK3, PAX6, PCDHB11, PCSK6, PDCD5, PDE8B, PDIA3, PDK1, PFKFB1, PHB1, PIAS4, PIGB, PIK3CB, PIK3R1, PIWIL2, PKP2, PLA2G1B, PLAA, PLCG2, PLK1, PLSCR4, PLXNA4, PML, POLE4, POU3F2, PPIL6, PPP1R12A, PPP2CB, PPP3CA, PRAMEF14, PRAMEF9, PRKCA, PRKD1, PRPF19, PRX, PSENEN, PSPC1, PTGDR2, PTGS2, PTH, PTPRH, PTTG1, PTX3, RAB1A, RAB27A, RAB7A, RAB8B, RANBP2, RAPH1, RARS1, RBBP5, RBPJ, RCCD1, RETN, RHOD, RIOK3, RORA, RPS16, RPS21, RPS7, RTBDN, RYR3, S1PR2, SBDS, SCRIB, SDC4, SELE, SERPINC1, SESN1, SIGIRR, SIGLEC16, SLC12A2, SLC15A1, SLC1A2, SLC24A5, SLC25A38, SLC26A11, SLC29A2, SLC30A10, SLC8B1, SLC9C1, SLIT3, SMAD4, SMC3, SNX16, SPAG6, SPAST, SPG11, SRC, SRCIN1, ST3GAL4, STAT3, STC1, STK32C, STK36, STOML2, SUPT4H1, SURF4, SYBU, SYT1, TAF12, TAF9, TANC1, TAS2R60, TCHH, TERB1, TGFBR2, TGFBR3, TH, TMED7, TMEM179B, TNF, TNFSF15, TNRC6C, TP53, TRAF6, TREM2, TRIM33, TRIM34, TRIM39, TRIM64B, TRPA1, TUBG2, UBE3A, UCHL1, UNG, USP50, VPS4B, VWA1, WNT16, WNT5B, WSB2, XDH, ZBTB34, ZC3H11A, ZNF530

Column: mmc5.xlsx-h_all_v2022_1_Hs_symbols-Unnamed_592
Genes (313): ABT1, ACER3, ACP4, ACSM4, ACVR2A, ADAMTS9, ADIPOQ, ALKBH1, AMELY, ANG, APBA1, APBB1, APLN, APOH, ARRDC3, ASCL1, ATP1A1, ATP6AP1, ATP6V0C, ATP6V0E1, ATP7A, ATXN3L, AURKA, AURKC, BAP1, BAX, BCAR1, BCL11A, BICRA, BID, BIRC2, BLK, BMPR2, BOD1, BSG, CALR, CASP8AP2, CCL11, CCN3, CD274, CD80, CEP295, CEP72, CERKL, CHRNA9, CIITA, CIRSR, CLIC3, CNTN2, COL4A1, COXFA4, CRTAM, DCPS, DDIT4, DEFB134, DGKI, DNAH11, DND1, EBAG9, EIF4A3, EMC9, EPB41L4A, ERLEC1, ESYT3, F5, FBXO31, FERRY3, FMN2, FOXA1, FOXH1, G3BP2, GBF1, GFRAL, GGTA1, GLG1, GOLGA8G, GPER1, GPR19, GPR31, GPRASP3, GRIA1, GRM8, GSK3B, H2AX, HADHB, HAND2, HCAR2, HCLS1, HECA, HEYL, HGF, HLA-A, HLA-E, HMGB2, HMOX1, HNF4A, HNRNPH2, HNRNPM, HOXA13, HPCA, HPN, HRH4, HSF1, HSPA1A, HTR2B, ID1, IFNA7, IFNK, IFT122, IGF1, IHH, IKBKE, IL17A, IL1B, IL2RA, INO80E, INS, INSIG2, INSRR, IQCB1, ISLR2, JAK2, JPH2, KCNJ4, KCNMA1, KIF5B, KLHL12, KLHL31, KLRC2, KPNA7, KYNU, LAMTOR1, LAMTOR2, LCP1, LGALS9, LMCD1, LPO, LRCH4, LTA, MADD, MAEL, MANF, MAPK11, MAPK3, MARCHF7, MCM2, MED24, MEF2D, MEOX1, MESP1, MET, METTL14, MLLT3, MMP17, MMP8, MMRN2, MPV17, MREG, MRPL11, MRPL14, MRPL44, MTNR1B, MYC, MYLIP, MYO6, NAIP, NCK1, NDOR1, NDRG3, NDUFC2, NEIL1, NEK2, NEURL1, NFATC1, NFKB1, NINJ1, NOTCH1, NR1H2, NR4A3, OPCML, OR11H2, OR5AL1, OR6C68, OSBPL2, PAK1, PALM, PARD6A, PCDHB10, PDE6C, PDK2, PELI1, PENK, PFKFB2, PGS1, PIK3CD, PIK3R2, PIP4K2C, PIWIL1, PLA2G5, PLG, PMCH, PML, POLR1D, PPP1R12B, PPT1, PRAMEF10, PRAMEF9, PRKAA2, PRKCB, PSAP, PSKH1, PSMC2, PSMD2, PSMG2, PSRC1, PTGES2, PTPRJ, PURA, RAB3A, RAC1, RANGAP1, RBBP7, RBM11, RECQL5, RMDN3, RNF114, RPS15, RPS17, RPS7, RRM2B, RSAD2, RTN4R, S100A6, SAFB2, SDC4, SDCBP, SEMA4C, SEMA7A, SERPINE2, SETD2, SETMAR, SGPL1, SHFL, SHMT2, SKIC8, SLC12A3, SLC15A2, SLC29A2, SLC39A4, SLX1B, SMAD7, SMTNL2, SNCA, SOCS7, SPATC1, SPG7, SPTBN4, SPTLC3, SRCIN1, SRF, ST6GAL2, ST8SIA3, STAT6, STIM1, STRA6, SULT1A3, SUMO1, SUV39H1, SVEP1, SYT4, TAF13, TEAD2, TESC, TGS1, THBS1, THRA, THY1, TIAM1, TLR1, TLX3, TMEM119, TMEM175, TNF, TNFAIP2, TNFSF18, TOX, TPGS2, TRAF2, TRIM33, TRIM34, TRIM49C, TRIM68, TSLIG1, TTC21B, TXK, UGGT2, USH2A, UTP20, VAV1, VPS4A, VSTM5, WDR35, WFS1, WNT4, WRAP53, XIAP, XRCC1, XRCC4, XYLB, YTHDC1, ZC3H15, ZDHHC12, ZNF713

Column: mmc5.xlsx-h_all_v2022_1_Hs_symbols-Unnamed_593
Genes (304): ABCC1, ABCG4, ADAMTSL1, AFAP1L2, AFDN, AKAP6, ANTXR1, ANXA1, ANXA6, APOE, APP, ARHGAP39, ARHGAP9, ARNT, ARNT2, ASCL2, ASTL, ATAD1, ATF4, ATP1A2, AURKA, AVPR2, AZGP1, B4GALT1, B4GALT2, BAK1, BLM, BRAF, BTC, BTRC, BZW2, CACNG8, CALM1, CALML5, CC2D2A, CCDC22, CCL13, CCNB2, CD40, CD86, CDKL5, CDON, CELF4, CEP135, CEP41, CEP97, CFAP44, CFAP97, CHD7, CHST11, CLRN1, CLSPN, CNTN2, COL27A1, CPNE3, CSPP1, CUTA, CXCL12, CYP26B1, DCTN2, DDX21, DNAI4, DNAJB2, DPF3, DRC2, EIF2AK3, EOMES, ERCC6L2, ESPNL, EVL, EXOSC9, FBXO48, FFAR4, FOXA2, FOXD4L4, FXR1, GJA4, GJC2, GPR132, GPR20, GPR32, GRHL1, GRID2, GRM4, GRM7, GRN, GRP, GSN, H1-7, HADH, HDAC9, HERC6, HLA-B, HLA-F, HMGA1, HNF4A, HNRNPAB, HNRNPH3, HOXD9, HPCA, HPN, HRAS, HSPA1L, HSPA2, HSPA9, HTR2C, HVCN1, IFNA2, IFNA8, IL17B, IL2, IL2RG, INSM1, ITGA1, JAK3, KALRN, KANSL1, KAT2B, KCNK1, KCNMB1, KIF15, KIF3B, KIF5C, KLHL10, KLRD1, KRT27, KSR2, LCN2, LCP2, LIN54, LIPK, LPCAT1, LPL, LRP1, MAP1S, MAP3K13, MAP3K7, MAP7D1, MAPK7, MAPT, MAS1, MCM7, MEIS1, MEOX2, MFSD2A, MGAT1, MMP19, MRPL9, MRPS24, MSTN, MYDGF, MYH9, MYLK, MYO15A, MYO3A, MYO9A, N4BP1, NAIP, NCBP1, NDUFA5, NDUFAF4, NF1, NFATC2, NFKBIA, NGLY1, NKX2-1, NKX2-2, NMT2, NOG, NOL3, NOP53, NOS1, NOVA2, NPAS4, NPFF, NPM1, NRG1, NUCLEOLIN, OPHN1, OR10G6, OR11H7, OR2T27, PAK2, PAM, PARVG, PCDHB9, PCID2, PCLAF, PCSK1N, PDCD4, PDCL3, PDK3, PDK4, PFKL, PHF23, PI4KA, PIGO, PIH1D1, PIK3CA, PKD1, PKHD1, PLAUR, PLEC, PML, POU3F3, PPCS, PPM1F, PPP1R10, PRKDC, PSMC3, PSMD13, PTN, PTPRO, PUM3, PURA, PURB, RAB25, RAB3B, RAC3, RASAL3, RASL10B, RASSF2, RBMY1B, RECQL4, RETREG1, REV3L, RGN, RHOB, RHOU, RNF25, RPL30, RPS18, RPS20, RPS27L, RRAS, RRP7A, SCN1A, SDCBP, SDHAF2, SERPINA7, SERPINF2, SH3RF3, SKOR1, SLC12A4, SLC17A1, SLC22A8, SLC23A2, SLC2A1, SLC34A1, SLC39A4, SLFN11, SNAI2, SOCS5, SOD1, SPHK2, SPOPL, SPPL2B, SPTLC2, SRP54, ST3GAL5, STARD5, STT3A, STYK1, SUPT6H, SYNJ1, TADA2A, TAX1BP3, TBC1D22B, TBX20, TBX21, THRB, TIAM1, TLR2, TLR9, TMEM38B, TNFAIP3, TOMM70, TRAF5, TRIM49D1, TRIP13, TRPV4, TUBG2, TUBGCP4, TYK2, UBASH3B, UBXN1, UCHL1, UIMC1, USH2A, USP17L2, UTP18, UXS1, VAMP2, VAV2, VPS35, WASHC5, WDR48, XCL1, YWHAE, YY1, ZC4H2, ZDHHC11, ZMIZ1, ZNF804A

Column: mmc5.xlsx-h_all_v2022_1_Hs_symbols-Unnamed_594
Genes (307): ACACB, ACBD5, ACER2, ACKR3, ACO1, ACTB, ACVR2B, ACVRL1, ADA2, ADAMTS8, AJUBA, ANXA2, AP1S2, APEX2, APLN, APOA2, APP, ARF4, ARL8B, ARNT2, ASPSCR1, ATF4, ATG5, ATOH1, ATP1A3, ATP2A3, ATP5F1B, ATP7A, AURKC, AVPR1A, AXL, BAD, BANK1, BMAL1, BMP4, BOD1L2, C1QBP, C2CD5, C5AR1, CACNG7, CAPN2, CASS4, CATSPERB, CBLL2, CCDC39, CCDC88A, CCL14, CCNE2, CCR3, CD177, CD46, CD59, CD70, CDC14B, CDK1, CH25H, CHD7, CHMP2A, CHMP4A, CLEC18C, COMMD3, COP1, CYCS, CYP7B1, DDX28, DENND4B, DESI1, DHDDS, EDEM2, EFHC2, EIF2AK2, EIF5A2, ELOB, ENPP1, EPB41L5, ETV7, FADD, FANCI, FEZF2, FIG4, FNIP2, FOXO4, FZD1, GDNF, GET3, GFI1, GGT7, GIT1, GJA1, GNB2, GPR31, GPRASP3, GSK3A, GSPT1, HAP1, HBA1, HCLS1, HES5, HHEX, HIVEP1, HLA-DRA, HLA-G, HNF4A, HNRNPA1, HNRNPD, HNRNPK, HOXD10, HPN, HRC, HRG, HS1BP3, HSPA1A, HSPA4, HSPA9, HSPB1, IDE, IFNG, IFT80, IFT81, IFT88, IGF2, IL17C, IL2RA, IL4, IL6, INSR, ITGA2, JUN, KCNK4, KCNQ4, KDR, KIF20B, KIF23, KIF2A, KIT, KLHL9, KRAS, LCT, LEF1, LGI1, LGR4, LIMK2, LIPN, LRP3, LRRC4B, LTA, LTBP3, MAGEF1, MAP3K3, MC1R, MCAT, MECP2, METTL3, MFGE8, MGAT2, MIEN1, MLXIPL, MMP12, MMP2, MMP20, MRPL1, MRPS15, MRPS18B, MTA2, MUL1, MYDGF, MYH10, MYO9B, MYPN, NANOS3, NCK1, NDUFA6, NEK11, NFIA, NGFR, NHERF4, NHLRC1, NKX3-1, NOD2, NODAL, NOS2, NR4A1, NTF3, NUCLEOLIN, OGT, OR2T35, OR2Z1, OR4C13, OR4F5, OR8D4, OTX2, PAK3, PAPOLB, PCDHB8, PDGFC, PDK4, PDXP, PEX2, PFKM, PHF20L1, PI4KB, PIK3CB, PKHD1, PKM, PLCB2, PLS1, PLSCR1, PNMA1, POLE3, POU3F4, PPFIA1, PPFIA2, PPP2CA, PPP2R3C, PRKACA, PRORP, PTPRC, PTTG1IP, QARS1, RAB37, RAB3A, RAB3IL1, RANGAP1, RAPGEF2, RBM39, RBM8A, RBMY1D, RBPJ, REL, RNF130, RPL39, RPS19, RTKN, RXFP1, S100A1, SAMD7, SCN1B, SDC4, SEC16A, SEPTIN4, SETD6, SFRP1, SH3RF3, SIGLEC16, SIPA1, SLC12A8, SLC18A3, SLC22A14, SLC23A1, SLC25A5, SLC34A1, SLC39A10, SLC40A1, SMARCA2, SMN1, SNX6, SOD2, SOX2, SPIRE1, SRPRA, SST, STING1, STMN1, SYCP2, SYK, SYNJ2, SYT12, TACC1, TAF1, TARS1, TARS2, TBCE, TBP, TBPL1, TESPA1, TFCP2L1, THRAP3, TIE1, TLR4, TLR9, TMEM150B, TMEM8B, TNFRSF1B, TNNI3, TPGS1, TRAF1, TREM2, TXNDC11, TYRO3, UCHL3, UNC5C, VASP, VEGFA, VIPAS39, VPS35L, VPS4A, WAS, WASF1, WDR48, WNT3A, YARS2, YBX3, YOD1, YWHAH, ZFAND6, ZFP36L1, ZFR

Column: mmc5.xlsx-h_all_v2022_1_Hs_symbols-Unnamed_595
Genes (311): ACOT12, ACTC1, ADAM17, AGBL2, AKAP12, AMH, AP1G2, APEX2, APOA4, APOBEC3C, APOE, ARAP3, ARF6, ATL1, ATP12A, ATP1A1, AVEN, BAD, BCL7C, BIRC5, BMP2, BMP5, BORA, C3, CA2, CAMK1, CAPN3, CAPZA2, CCDC88A, CCL15, CCND3, CCR4, CD74, CDC14A, CDC50A, CDK11A, CDK12, CEBPB, CEP72, CEP97, CHRAC1, CLDN5, CNOT2, CNTNAP1, COA8, COXFA4, CROCC, CTDP1, DBNL, DCAF12L2, DCUN1D1, DEFB132, DHX34, DLL4, DNAJA1, DNAJB9, DNAJC3, DNER, DRG1, DROSHA, EDEM3, ELMO2, ENPP1, EZHIP, F2RL3, FANK1, FEM1A, FZD6, GAB2, GALNT9, GALR2, GGT5, GLI3, GNG12, GOLGA6A, GPAM, GPR21, GPR32, GRID2IP, GRIK2, GRPEL1, GSK3B, GTF2A1, HACD1, HBA2, HBP1, HCRTR1, HDAC1, HERPUD1, HFE, HIC1, HID1, HLA-DRB1, HMX1, HNRNPA2B1, HNRNPK, HNRNPL, HNRNPU, HOXA5, HOXD13, HP1BP3, HPX, HSPA13, HSPA1B, HSPA2, HSPA5, HSPD1, IFNA10, IGFBP2, IL17D, IL20RB, IL2RG, IL4R, INHBA, INSRR, ITGA3, JUP, KCNN1, KIF20B, KIF3C, KIFC3, KLF4, KLHL7, KRT14, KRT84, LAT2, LDLR, LNX1, LONP1, LTBR, LTF, LY86, MACO1, MAFB, MAP2K1, MAP2K4, MAP2K5, MASP1, MC2R, MCIDAS, MED12, MED19, MEF2A, MEOX2, MFNG, MGAT5, MLPH, MLST8, MMP14, MMP20, MMP9, MOAP1, MRNIP, MRPL2, MRPL42, MRPS11, MTMR14, MXD1, MYBPHL, MYOD1, NDN, NDRG2, NDUFA7, NDUFAF2, NEK5, NFATC3, NIPAL3, NKD1, NKX2-1, NKX3-1, NKX6-1, NMRK2, NODAL, NOS3, NR3C2, NTRK3, NUCB1, NUCLEOLIN, NUDT18, NXN, OR10H5, OR2A4, OR4A47, OR4C45, OR5F1, PAFAH1B1, PAK6, PAM, PCDHB7, PCNA, PCSK5, PDGFA, PDIA3, PDPK1, PEX3, PF4, PFKP, PIK3R1, PINK1, PIP4K2A, PITHD1, PKP2, PLA2G1B, PLEK, PLOD3, PLXNA1, POFUT3, POLR3A, POM121, POR, PPP1R12A, PPP2CA, PPP2R2A, PPP6C, PRDM1, PRKACA, PRKCD, PRKCG, PRMT1, PRRT1, PSMD1, PSMD9, PSPH, PTBP3, PTN, PTPRD, QARS1, RAB3B, RAB4B, RAB5A, RAET1G, RAP1GAP, RARA, RAX, RBM4, RBMY1E, RBPJ, RELA, RELL1, RETN, RFWD3, RGCC, RING1, RINL, RND2, RNF10, RNF148, RNF31, RNPC3, ROCK2, RPS20, RPS6KA3, RRP36, S100A7, SAR1B, SCD5, SCGB3A1, SCN2A, SELENOF, SENP1, SESTD1, SETDB1, SIRPG, SLC18A1, SLC30A6, SLC9A7, SMARCA4, SMARCB1, SMN2, SOD3, SORT1, SPHK1, SSNA1, STAU1, STOML2, STOX2, SVIL, SYAP1, TACC1, TBC1D4, TCEA1, TECR, TFAP4, TJP2, TMED7, TMEM41B, TNFAIP3, TNFSF15, TNRC6A, TP53BP1, TRAF2, TRAK1, TREM2, TSSK4, UBE2O, UBL5, UCK2, UFD1, UNC5A, USP36, VCL, VEGFC, VPS11, VPS18, VPS4B, WNT4, XKR8, ZC3H12A, ZNF710, ZNF77, ZSCAN1

Column: mmc5.xlsx-h_all_v2022_1_Hs_symbols-Unnamed_596
Genes (307): ACP5, ADAMTS1, AIMP1, AMIGO3, ANAPC7, ANGPT1, AP1M1, APBA1, APC, APOB, APPL2, AQR, ARID1A, ATP1A4, ATP5MF, B3GNT9, B4GALT1, BACH1, BAD, BAX, BCKDHB, BCL11A, BCL3, BCL7B, BIN1, BMAL1, BORCS8-MEF2B, C3AR1, CA7, CACNA2D3, CAV3, CBL, CCDC92, CCL16, CCNB3, CCRL2, CD47, CD74, CD79A, CDC6, CER1, CFAP69, CFP, CHML, CLEC3B, CNOT3, COPS4, COX4I2, CPA5, CPAP, CRIPT, CUBN, CXCL9, DCAKD, DCLRE1C, DCP2, DDX18, DDX60, DUOXA2, ELOC, ELOVL7, ENPP2, EXOC1, F11R, F8A2, FAM20C, FARP2, FBXO38, FEZ1, FMN1, FMN2, FURIN, GAS7, GDPD3, GHR, GMCL2, GOLGA5, GOLGB1, GPR22, GPR39, GRAMD1A, GRIK5, GSN, GTF2A2, H2AZ1, H2BC12L, HAND2, HBB, HDAC2, HERC5, HES1, HIF1A, HK1, HLA-E, HMX2, HNRNPC, HOXA10, HOXA13, HPGD, HRC, HSP90AA1, HSPA1L, HSPA2, HSPA5, HSPA8, HSPG2, HTT, IDH3A, IDH3G, IFNA1, IFNA13, IFNG, IL17F, IL1B, IL4, IL6, INSM1, INTS13, IRAK1, ITGA4, KCNAB3, KCNB2, KCNE1, KCNE2, KCNK6, KCNN2, KIF5A, KIRREL1, KIT, KITLG, KLK7, KRT5, LACRT, LDHAL6B, LDLR, LEPR, LILRA5, LPO, LTF, MACROH2A1, MANF, MAP2K2, MAP3K20, MAP3K7, MAP4K2, MAP9, MAPK9, MC3R, MCTP1, MDK, MEAK7, MED13, METTL14, MFGE8, MFRP, MMP12, MMP21, MNDA, MNT, MR1, MRPL4, MRPS9, MTMR2, MUSTN1, MVB12B, MYO1G, NASP, NCKAP5, NDUFA8, NDUFA9, NEDD4, NEUROG1, NFATC4, NHLRC3, NIPAL4, NLE1, NLK, NNMT, NODAL, NOG, NOS3, NPC1, NSD2, NUCB2, OR10H5, OR4C45, OR4K1, OR5AP2, OR5T3, OVOL2, PAWR, PCDH12, PCDHB6, PDGFRA, PDLIM2, PGAM1, PIK3R2, PIRT, PLA2G1B, PLA2G3, PLAT, PLXNA2, POLR2D, POU4F1, PPP1CA, PPP1R12A, PPP1R9B, PRDM9, PRKCE, PRKN, PRKX, PRMT6, PRNP, PRR19, PSMD2, PTAFR, PTGIS, PYCARD, RAB13, RAB24, RAB5A, RANBP2, RARA, RARS1, RBM38, RBMY1J, REEP1, RELB, RND1, ROR2, RPL10A, RPS21, RPS23, RPS6KA6, RPS6KB1, RRAGC, SAG, SARS1, SCN2B, SCUBE1, SELENON, SERPINF2, SERPING1, SETD2, SETMAR, SHANK3, SHTN1, SKA2, SLAMF1, SLC18A2, SLC25A6, SLC26A11, SLC30A6, SLC6A3, SLF2, SMAD2, SMARCB1, SMPD3, SMURF1, SORD, SPDYE14, ST8SIA2, STK17B, STX1A, SUMO3, SUPV3L1, SYNGAP1, TAF2, TAP1, TBCA, TCEA2, TCEAL3, TERF2IP, TFPI, TFPT, THY1, TJP1, TMEM14A, TMEM203, TMOD2, TMPRSS11E, TMX2, TNNI3, TOX4, TRAF3, TRAF6, TREM2, TRIM15, TRIM68, TRPV1, TUBB6, U2AF1, UBA7, UBE2S, UBQLN2, UFSP2, UMOD, UNC5D, USP6NL, VEGFA, VPS11, VRK1, ZEB1, ZNF285, ZNF335, ZNF429, ZNF830

Column: mmc5.xlsx-h_all_v2022_1_Hs_symbols-Unnamed_597
Genes (300): ABCG2, ACTBL2, ADAM21, ADIPOQ, AGFG1, AGTPBP1, AK3, AKTIP, ALOXE3, ANXA2, AP1G2, AP3D1, APH1A, ARF6, ARHGAP28, ARHGEF10, ARL4D, ASCL1, ATAD5, ATF7IP, ATP1B1, ATP2B4, ATP5MJ, ATP5MK, ATP7B, BCL6, BCLAF1, BIRC2, BLK, C5, CACNA1A, CACNA2D2, CACNA2D3, CACNG7, CAMK2B, CASP3, CCK, CCL17, CCND1, CCP110, CD200, CD79B, CDC42, CDCA7L, CDCA8, CDK14, CDK5RAP2, CDYL, CELF4, CENPN, CES3, CHD1L, CHMP1B, CHPT1, CNOT11, CNOT4, CNOT7, COX8C, CPNE5, CPXM1, CUBN, CYP7B1, DACT1, DAZ3, DDR2, DHX38, DNAH17, DNAI7, DYNAP, DYSF, EIF4A3, ELOB, ELOVL7, ENPP3, EXOC1L, F8A3, FEZF1, FLVCR1, FOXA1, FOXO4, FOXP3, FUNDC2, GCLC, GDI1, GHR, GHRL, GHSR, GJC2, GOT2, GPIHBP1, GPR22, GPR33, GPRASP3, GSK3A, GTF2B, GTF2E1, GTF2F2, GUCA1B, H2AC25, H2AC7, HCK, HDAC1, HIP1, HK2, HLA-A, HLA-F, HMGCR, HMGN3, HNRNPD, HOMER3, HOXA11, HOXB6, HPCA, HRG, HSP90AA1, HSP90AB1, HSPA4, HSPA9, HSPD1, HTR3A, HTRA2, HTRA3, IFNA14, IFNA2, IFNL1, IHH, IL10, IL18, IL4R, IL6ST, ING4, IQANK1, ITGA6, ITGB1, KALRN, KCNQ2, KIF5B, KNL1, KRT16, LCK, LEP, LHX2, LIN28B, LIPE, LPAR4, LRRC52, LYAR, LYN, MADD, MAFB, MAP2K3, MAPK13, MC4R, MCOLN1, MCU, MED12, MEF2C, MICAL2, MICALL1, MIF, MINK1, MLST8, MMP14, MMP23B, MRPL44, MRPS6, MRPS7, MSI1, MXRA8, NCKAP1L, NDEL1, NDUFA9, NECTIN2, NEDD4, NEK2, NEK8, NEK9, NF1, NFATC2, NFE2L2, NLGN3, NOB1, NOD2, NOS1, NOTCH1, NR1H4, NRROS, NSMCE3, NUBP1, OR52L1, OR5H14, OR6J1, ORAI1, OTUB2, PARN, PARVB, PCDHB4, PDGFRB, PFKL, PGAM2, PGAP1, PHPT1, PKD2, PLA2G2A, PLAU, PLCE1, PLCG1, PLEKHF1, PLPP6, PLXNA1, PLXNB1, POLR2C, POLR2G, POU3F3, PPM1F, PPP1R12B, PPP2R1A, PRKCH, PRKX, PRL, PRPF19, PSEN1, PTAFR, PTCH1, PTPRJ, RAB27A, RALB, RDH14, REPS1, RIF1, RIOK2, RNLS, ROCK2, RPL38, RPS19, RPS23, RUNX1, SAPCD2, SAT1, SCN3A, SCN3B, SELENOS, SEMA5A, SEMA7A, SERPINB3, SETD4, SFPQ, SFRP1, SGSH, SHANK3, SINHCAF, SLC11A2, SLC20A1, SLC6A4, SLFN14, SMAD3, SMTNL2, SOCS6, SOD2, SPR, SPTBN4, STK17A, STX3, SUMO2, TAF10, TAOK2, TAP1, TASL, TBCC, TBCD, TBK1, TCEA3, TCTN2, TERF2IP, TGM2, THBS1, TIAM1, TMOD1, TNFAIP6, TNFSF4, TOP2A, TPRX1, TRAF5, TRIM62, TSR2, TUBB4B, USP21, USP4, VLDLR, VRK2, WASHC2A, WDR19, WDR91, WNK1, WNT1, WNT5A, YES1, ZNF391, ZNF445, ZNF506
